Paper: PMC7438091 (part 1 of 2)
Source: Rummagene, which extracts columns of genes from supplementary tables. Genes are given as human symbols even where the study used another organism, and not in the table's order.

Column: aba0647_Data_file_S2.xlsx-Sheet1-YTHDF2_RIP-seq_Gene_Name
Caption: aba0647_Data_file_S2.xlsx
Genes (1846): A4GALT, AAR2, AARS1, AARS2, ABCD1, ABCF1, ABHD11, ABHD12, ABHD15, ABHD16B, ABHD17A, ABHD17C, ABHD8, ABL1, ABRAXAS2, ACOT1, ACOT2, ACP2, ADAMTS15, ADAT3, ADCK2, ADCY1, ADCY3, ADCY7, ADCY9, ADGRA2, ADGRE5, ADGRL1, ADGRL2, ADGRL3, ADIPOR2, ADM2, ADNP, ADNP2, ADO, ADORA2A, ADORA2B, ADPGK, ADPRM, ADPRS, ADRB1, AFF1, AFTPH, AGT, AHDC1, AHNAK2, AHRR, AJM1, AKAP1, AKAP17A, AKNA, ALDH1B1, ALG1, ALG11, ALG2, ALKBH1, ALKBH4, ALMS1, AMBRA1, AMIGO3, AMMECR1L, AMOTL1, ANKLE1, ANKRD11, ANKRD27, ANKRD28, ANKRD33B, ANKRD40, ANKRD50, ANKRD9, ANTXR2, ANXA2R, ANXA8L1, AOC1, AP5B1, AP5M1, APBA2, APEX2, AR, ARFGAP1, ARHGAP17, ARHGAP23, ARHGAP35, ARHGEF17, ARID1A, ARID1B, ARID2, ARID5A, ARL11, ARL4A, ARL4D, ARMC5, ARMC7, ARMCX6, ARPC5L, ARSD, ASB13, ASB6, ASB8, ASF1B, ASNSD1, ASPNAT, ASTE1, ASXL1, ATG4A, ATG5, ATMIN, ATP10A, ATP2A3, ATP2B4, ATP5MF-PTCD1, ATP6V0E1, ATXN1L, ATXN7L3B, AURKA, AXIN1, B3GALT4, B3GALT6, B3GALT9, B3GNT2, B3GNT5, B3GNT7, B3GNT8, B4GALT2, B4GAT1, BACE1, BAHCC1, BAHD1, BARX1, BATF3, BCAR1, BCL2, BCL2L1, BCL7A, BCL7B, BCL9L, BCOR, BDH1, BEND3, BET1L, BHLHE40, BICRAL, BLOC1S3, BLOC1S4, BLTP2, BLTP3A, BMF, BMI1, BMP2, BMP8A, BMP8B, BOK, BORCS6, BRCC3, BRD10, BRD3OS, BRF1, BRF2, BRPF1, BTBD3, BTBD6, BTBD9, BTN3A2, BUD13, BYSL, C11orf24, C11orf68, C12orf43, C14orf119, C16orf54, C19orf12, C1GALT1C1, C1RL, C1orf159, C1orf174, C1orf216, C21orf58, C2orf42, C2orf68, C3AR1, C3orf38, C3orf80, C6orf47, C8orf58, C8orf76, C8orf82, CABLES2, CALHM2, CAMSAP1, CANT1, CAPN1, CAPN15, CARD6, CBFA2T3, CBS, CBX2, CBX4, CCDC107, CCDC126, CCDC71, CCDC85B, CCL4, CCN2, CCNQ, CCR1, CCR2, CCR7, CD180, CD1D, CD300A, CD300C, CD58, CD83, CD99L2, CDC34, CDC42EP3, CDC42EP4, CDCA4, CDCA5, CDK12, CDK13, CDK5R1, CDKN2AIP, CDKN2C, CDPF1, CDR2, CDYL, CEBPA, CEBPB, CEBPD, CEBPG, CELSR1, CELSR2, CENPB, CENPO, CENPP, CENPX, CEP170B, CEP72, CES2, CFAP410, CFAP73, CHAC1, CHAF1A, CHAMP1, CHLSN, CHML, CHMP1B, CHMP6, CHPF, CHPF2, CHST10, CHST12, CHST14, CHST2, CHST3, CHSY1, CHTF8, CIC, CITED2, CITED4, CKAP4, CLCN7, CLDN23, CLEC16A, CLIP2, CLMB, CLP1, CMTM1, CMTR2, CNNM4, CNOT12, CNPY3, CNST, COA3, COA4, COG1, COG8, COL23A1, COL8A2, COMMD5, COQ9, COX19, CPSF7, CPT2, CPTP, CREBBP, CRKL, CRTC3, CRYBG1, CSF1, CSNK1D, CSNK1E, CSNK1G2, CSPG4, CSRNP1, CSRNP2, CSTF1, CSTF2T, CTBP2, CTDNEP1, CTDP1, CTDSP1, CTDSP2, CUL1, CX3CR1, CXCR2, CXCR3, CXCR4, CYB561D2, CYBC1, CYREN, CYTH4, DACH1, DAG1, DALRD3, DAPK3, DCAF1, DCAF12L2, DCAF5, DCANP1, DCLRE1A, DCLRE1B, DDIT3, DDIT4, DDX20, DDX23, DDX28, DEDD, DEDD2, DEF6, DEGS1, DEXI, DGCR2, DGKZ, DHCR24, DHRS13, DHRS9, DHRSX, DIDO1, DIPK1B, DIPK2A, DIRAS1, DLX1, DLX4, DMRTA2, DNAAF2, DNAAF5, DNAJB1, DNAJC14, DNAJC30, DNAJC5, DNASE2, DOK1, DOK3, DOLK, DOP1B, DOT1L, DPH1, DPH7, DUSP10, DUSP14, DUSP3, DUSP5, DUSP6, DUSP7, DUSP8, DVL1, DYNLL1, DYRK1A, DYRK2, E2F2, E2F3, EARS2, EBAG9, EEF2KMT, EEFSEC, EGLN2, EGR1, EGR2, EGR3, EGR4, EIF2B1, EIF4EBP1, ELAC1, ELL, ELMO2, EMILIN2, EN2, ENDOD1, ENG, ENTPD6, ENTR1, EPDR1, EPOP, EPOR, ERCC6L, ERF, ERLIN1, ERMAP, ESS2, EVI2A, EVI2B, EVI5L, EXD3, EXO5, EXOC3, EXOC8, EXOSC4, EXOSC6, EXT2, EXTL3, F3, F8A1, F8A2, F8A3, FAAP100, FAAP24, FADD, FAF2, FAM107B, FAM110A, FAM111B, FAM117B, FAM174C, FAM20B, FAM20C, FAM220A, FAM222A, FAM234A, FAM43A, FAM53B, FAM78A, FAM89A, FAM89B, FANCF, FASTKD2, FASTKD3, FASTKD5, FAT1, FBXL12, FBXL14, FBXL19, FBXL3, FBXL5, FBXO10, FBXO31, FBXO33, FBXO34, FBXO42, FBXO46, FCGR1A, FDXACB1, FEM1A, FEM1B, FEM1C, FEN1, FHIP1B, FIGNL1, FKBPL, FKRP, FLAD1, FLI1, FLRT1, FNDC10, FNTB, FOSB, FOSL2, FOXD1, FOXD2, FOXD4, FOXE1, FOXF2, FOXK1, FOXK2, FOXL2, FOXM1, FOXO1, FOXO3, FOXO3B, FRAT1, FRAT2, FRMD8, FUT4, FUT7, FUT8, FYCO1, FZD1, FZD2, FZD7, FZD9, FZR1, GADD45B, GALNT2, GAREM2, GATA2, GBA2, GBGT1, GCC1, GCNT1, GCOM1, GDE1, GDF11, GEMIN4, GEMIN5, GEMIN7, GET4, GFI1, GGA3, GGACT, GGCX, GIMAP1-GIMAP5, GIMAP2, GIMAP5, GIMAP6, GJD3, GLT8D1, GLUD2, GMEB1, GMPPB, GNA12, GNAZ, GOLGA5, GOT1, GOT2, GP1BB, GPANK1, GPAT4, GPR132, GPR146, GPR153, GPR18, GPR183, GPR84, GPRIN1, GPSM1, GRAMD4, GRAP, GRB10, GRIN2D, GRWD1, GSE1, GTF2IRD2B, GTF3C4, GTPBP2, GUCD1, GYPC, GZF1, H2AX, H6PD, HARBI1, HAS3, HASPIN, HCFC1, HDHD3, HELQ, HERPUD2, HEXIM1, HEYL, HGH1, HIBADH, HIC2, HILPDA, HIVEP1, HIVEP2, HIVEP3, HLCS, HLX, HMGN4, HMOX2, HMX3, HNRNPF, HOOK2, HOXA11, HOXA13, HOXA6, HPDL, HPS4, HPS6, HRH1, HRH2, HS3ST3B1, HS6ST1, HSD17B1, HSH2D, HSPA13, HSPA14, HSPA1A, HSPA1B, HSPA1L, HSPA6, HTD2, HTR7, HYAL2, HYAL3, ICAM1, ICMT, ICOSLG, IER2, IER3, IER5, IER5L, IGBP1, IL17D, IL17RA, IL20RB, IL4R, IL6R, IMP3, IMPA2, INAFM2, INKA1, INPP1, INPP5D, INSR, INTS11, INTS14, INTS15, INTS5, INVS, IP6K1, IPO13, IPPK, IQSEC1, IRF2BP1, IRF2BP2, IRF2BPL, IRS2, IRX3, IRX5, ISG20L2, ISL2, IST1, ITGA5, ITGAL, ITPKB, ITPKC, ITPRID2, ITPRIP, JADE1, JADE2, JAGN1, JARID2, JDP2, JMJD4, JMJD6, JPT2, JRK, JRKL, JUN, JUNB, JUND, KANSL1, KANSL1L, KAT14, KAT6A, KBTBD11, KBTBD2, KBTBD4, KBTBD6, KBTBD7, KBTBD8, KCNA3, KCNAB2, KCNG1, KCNJ2, KCNK5, KCNQ5, KCTD11, KCTD15, KDM6B, KDM8, KIAA0930, KIAA1958, KIAA2013, KICS2, KIF24, KIF3B, KIF3C, KLF10, KLF11, KLF13, KLF16, KLF2, KLF4, KLF5, KLF7, KLF9, KLHL11, KLHL18, KLHL21, KLHL22, KLHL26, KLHL36, KMT2D, KNOP1, KREMEN2, KTI12, L3MBTL2, LAIR1, LAMP5, LATS1, LATS2, LBX2, LCMT2, LDLR, LDLRAP1, LENG9, LGR4, LIAT1, LIG4, LINGO3, LIPT1, LMAN2L, LMTK2, LPAR5, LPO, LRFN1, LRFN3, LRFN4, LRG1, LRP10, LRP12, LRP3, LRP5, LRR1, LRRC14, LRRC20, LRRC24, LRRC3, LRRC4, LRRC8A, LRRC8B, LRRC8C, LRRC8D, LSM10, LTB4R, LTBR, LYL1, LZTS1, LZTS2, MAD2L1BP, MAEA, MAF1, MAFB, MAFK, MAGEF1, MAGEH1, MAML1, MAN1B1, MAN2B2, MAP10, MAP1S, MAP2K4, MAP3K11, MAP3K21, MAP3K3, MAP3K4, MAP6D1, MAPK7, MARK4, MARS2, MARVELD1, MAST2, MAT2A, MBD1, MBD3, MBOAT1, MC1R, MCAT, MCM9, MCTS2, MED11, MED13L, MED18, MED25, MED26, MED7, MEPCE, MESD, METRNL, METTL13, METTL25B, METTL9, MEX3C, MEX3D, MFAP1, MFAP3, MFHAS1, MFSD6, MGA, MGAT1, MGAT2, MGRN1, MICU1, MID1IP1, MIDEAS, MIEF1, MIEF2, MIOS, MLC1, MLLT1, MLXIP, MMP17, MNX1, MOB2, MOB3A, MOCS3, MOGS, MON1A, MON1B, MORC2, MPST, MR1, MRFAP1L1, MRGBP, MRM2, MRM3, MRPL14, MRPL17, MRPL27, MRPL34, MRPL36, MRPL44, MRPL57, MRPS12, MRPS2, MRPS27, MRTFA, MSANTD3, MSC, MSL2, MSMO1, MSRB1, MSTO1, MTCL2, MTERF1, MTFP1, MTG2, MTHFR, MTMR12, MTMR3, MTMR4, MTNAP1, MTSS2, MUL1, MVB12B, MYC, MYCL, MYO9B, NAA40, NAA60, NAA80, NAB2, NACC1, NAGLU, NAIF1, NAT1, NATD1, NAXD, NCBP2AS2, NCK1, NCK2, NCKAP5L, NCOA5, NCOA6, NDOR1, NDST1, NDST2, NECAP2, NECTIN2, NEDD9, NEK6, NETO2, NEU1, NEU3, NFATC1, NFATC3, NFE2L1, NFE2L2, NFIL3, NFKBIA, NFKBID, NFKBIE, NFYA, NHERF1, NIF3L1, NINJ1, NISCH, NKD2, NKRF, NKX2-4, NKX3-2, NKX6-1, NLRP12, NLRP3, NLRX1, NME6, NMRAL1, NMT1, NMUR1, NOA1, NOCT, NOD1, NOD2, NPB, NPIPA8, NPTX2, NR1I3, NR2F6, NR3C1, NR4A1, NR4A3, NRARP, NRBF2, NRF1, NRGN, NRIP1, NRROS, NSD1, NSDHL, NSMCE3, NT5DC3, NTSR1, NUDCD3, NUDT18, NUP50, NUTM2A, NUTM2B, NUTM2D, NUTM2E, NXN, NXPE3, NXT1, OAF, OBI1, OGDH, OGFOD2, OLIG1, OPA3, OPN3, OPRL1, OR2W3, ORAI2, OSCAR, OSM, OTUB2, OTUD1, OTULINL, OTX1, OVCA2, OXCT2, OXLD1, OXSM, P2RX7, P2RY11, P2RY2, P2RY6, P2RY8, PABIR1, PALB2, PALM2AKAP2, PAN3, PANO1, PANX1, PAQR4, PAQR8, PARD6A, PARP8, PARS2, PATZ1, PC, PCBP1, PCDH12, PCDHAC2, PCDHB2, PCDHB3, PCDHB5, PCDHB6, PCDHB9, PCDHGA1, PCDHGA10, PCDHGA11, PCDHGA12, PCDHGA2, PCDHGA3, PCDHGA4, PCDHGA5, PCDHGA6, PCDHGA7, PCDHGA8, PCDHGA9, PCDHGB1, PCDHGB2, PCDHGB3, PCDHGB4, PCDHGB5, PCDHGB6, PCDHGB7, PCDHGC3, PCDHGC4, PCDHGC5, PCIF1, PCK2, PCNX3, PCYT2, PDE7A, PDF, PDGFA, PDIK1L, PDP1, PDPK1, PDRG1, PDZD7, PELO, PER1, PET117, PEX11B, PFKFB3, PGAP4, PGBD2, PGP, PHF12, PHF13, PHF23, PHF3, PHF5A, PHLPP1, PI4KB, PIGC, PIGM, PIGW, PIGZ, PIK3CG, PIK3R4, PIM3, PIP4K2B, PIP4K2C, PIP5K1C, PITX1, PIWIL4, PKD1, PKMYT1, PKP4, PLA2G15, PLAGL2, PLCL2, PLD4, PLD6, PLEC, PLEKHF1, PLEKHF2, PLEKHG2, PLEKHM1, PLEKHM2, PLEKHO1, PLEKHO2, PLK2, PLK4, PLOD1, PLPP6, PLPPR3, PLXNA1, PLXND1, PMAIP1, PMM2, PMPCA, PNMA1, POC1A, PODXL2, POFUT3, POFUT4, POGK, POGZ, POLR1B, POLR2M, POLR3E, POLR3H, POLRMT, POMGNT2, POP5, POP7, POU4F2, PPAN-P2RY11, PPIL2, PPM1B, PPP1R10, PPP1R15A, PPP1R15B, PPP1R26, PPP1R3B, PPP1R3D, PPP1R3G, PPP1R9B, PPP2R2D, PPP4R1, PPP4R3A, PPRC1, PRAG1, PRCC, PRDM13, PRDM2, PRDM4, PRDM8, PRICKLE1, PRICKLE4, PRMT2IP, PRMT6, PROB1, PROSER2, PRPF4, PRPSAP1, PRR12, PRR3, PRR7, PRRC2A, PRUNE1, PSAT1, PSD4, PSEN2, PSKH1, PTCD1, PTGER2, PTGER4, PTGFRN, PTGR3, PTPMT1, PTPN7, PTPRN2, PTRH2, PUS1, PVR, PWWP2B, PYCR3, PYGO2, QRICH1, QSOX2, R3HCC1, RAB11FIP1, RAB11FIP5, RAB20, RAB33A, RAB3D, RAB3IL1, RAB40C, RAB43, RAB44, RAB8A, RABEP1, RABIF, RAF1, RAI1, RALBP1, RALGDS, RANBP6, RAP2B, RASSF5, RASSF7, RBAK-RBAKDN, RBM12, RBM15, RBM15B, RBM38, RBM4B, RBMXL1, RCAN1, RCL1, RDH14, REPIN1, REV1, REXO1, RFX2, RFX7, RGS16, RGS2, RHBDD1, RHEX, RHOB, RHOBTB2, RHOG, RIBC2, RIC8A, RIMBP3, RIMBP3B, RIMBP3C, RIOX1, RIPK1, RIPK2, RITA1, RLF, RMI2, RNF103, RNF113A, RNF122, RNF139, RNF185, RNF187, RNF19A, RNF24, RNF26, RNPEPL1, RPP25, RPP25L, RPS6KB1, RPS6KL1, RPTOR, RPUSD1, RPUSD2, RPUSD4, RRAGA, RRAGC, RREB1, RSAD1, RSPRY1, RTL10, RTL5, RTL6, RTL8A, RTL8C, RUNDC1, RUSC2, RXRA, S1PR5, SAC3D1, SACK1D, SACK1G, SACK1H, SACS, SAPCD2, SARAF, SASH3, SATB1, SAYSD1, SCAND1, SCO2, SCUBE1, SDC3, SDF2, SDF2L1, SDHAF1, SDHAF2, SEC16A, SEC61A1, SEL1L3, SELPLG, SENP3, SEPHS2, SERPINB2, SERTAD1, SERTAD2, SERTAD3, SESN2, SETD1A, SETD1B, SETD5, SETDB1, SETMAR, SF3B5, SFMBT2, SH3BP5L, SHANK1, SHB, SHISA7, SHPK, SIAH1, SIAH2, SIMC1, SIN3A, SIPA1L3, SIRPA, SIX2, SIX5, SKI, SKIDA1, SLA, SLC10A3, SLC10A4, SLC12A7, SLC15A4, SLC16A5, SLC1A4, SLC1A5, SLC22A16, SLC25A28, SLC25A30, SLC25A38, SLC25A43, SLC25A51, SLC25A6, SLC26A1, SLC29A3, SLC2A5, SLC33A1, SLC33A2, SLC35B2, SLC35B3, SLC35C1, SLC35E1, SLC35E2B, SLC35H1, SLC37A1, SLC38A10, SLC38A12, SLC39A10, SLC39A3, SLC45A4, SLC5A10, SLC61A1, SLC66A1, SLC66A2, SLC7A1, SLC7A5, SLC9A3, SLFN11, SLFN13, SLITRK4, SLX4, SMAD3, SMAD6, SMAD7, SMCR8, SMG8, SMIM10, SMIM10L1, SMIM12, SMIM20, SMPD1, SMPD4, SNAI1, SNAI3, SNAP47, SNIP1, SNN, SNRK, SNX18, SNX19, SNX20, SNX33, SOCS3, SOCS5, SOCS6, SON, SOWAHD, SOX1, SOX12, SOX4, SP3, SP9, SPATA13, SPATA2, SPATA2L, SPATA31F3, SPC24, SPEN, SPIN4, SPINT1, SPN, SPOP, SPPL2B, SPR, SPRED2, SPRY2, SPSB1, SPSB2, SRCAP, SRRD, SRSF8, SRXN1, SSH2, ST14, ST3GAL1, ST3GAL2, ST6GAL1, ST6GALNAC4, STARD8, STC2, STEAP3, STIL, STIM1, STK10, STK11, STK35, STRADA, STRIP1, STX11, SUMO1, SUOX, SUV39H1, SYK, SYNJ2, SYNPO2, SYNRG, SYS1, TAB1, TAB2, TADA2B, TAF11, TAF1C, TAF5L, TAF7, TAGAP, TANGO6, TAPT1, TARS2, TASL, TASOR2, TATDN2, TBC1D1, TBC1D10B, TBC1D14, TBC1D16, TBC1D25, TBC1D8, TBC1D9B, TBCC, TBCCD1, TCF19, TCF20, TCF3, TDP1, TEC, TEN1, TENM3, TERF2, TESK1, TET3, TEX2, TGFBRAP1, TGIF2, TGIF2-RAB5IF, THAP11, THAP12, THAP4, THAP7, THEM4, THEM6, THEMIS2, THSD7A, TICAM1, TICAM2, TICRR, TIFAB, TIGD2, TIGD5, TIGD6, TIMM22, TIMM8A, TINF2, TIPARP, TIPE1, TIPE2, TIRAP, TLCD3A, TLNRD1, TLR2, TLR4, TM2D2, TM9SF1, TMC6, TMC8, TMCO4, TMEM102, TMEM11, TMEM115, TMEM127, TMEM129, TMEM140, TMEM154, TMEM158, TMEM175, TMEM177, TMEM185B, TMEM186, TMEM203, TMEM216, TMEM223, TMEM229B, TMEM250, TMEM255B, TMEM267, TMEM268, TMEM43, TMEM44, TMEM51, TMEM60, TMEM97, TMT1B, TMUB1, TNF, TNFAIP1, TNFAIP3, TNFRSF10A, TNFRSF1A, TNFRSF21, TNRC18, TNRC6C, TNS3, TOB1, TOB2, TOMM40L, TOPORS, TOR1A, TOR1B, TOR2A, TOR3A, TOR4A, TOX2, TP53I13, TP53RK, TPBG, TPTEP2-CSNK1E, TRABD, TRAF1, TRAF4, TRAF6, TRERF1, TREX1, TRIB1, TRIB3, TRIM13, TRIM32, TRIR, TRMT61A, TRPS1, TRUB2, TSC22D1, TSC22D2, TSC22D3, TSC22D4, TSFM, TSHZ1, TSHZ3, TSKU, TSPAN14, TSPAN17, TSPYL1, TSPYL4, TSPYL5, TSR3, TSSC4, TST, TTC28, TTC4, TTI1, TTPAL, TUBA4A, TUBB4B, TUBB6, TUG1, TUSC1, TWIST1, TWIST2, TWNK, TXNDC11, TYW2, UAP1L1, UBALD1, UBALD2, UBAP1, UBE2D4, UBE2O, UBE2Q1, UBE2R2, UBE3B, UBIAD1, UBL4A, UBTD1, UBTD2, UCN, ULBP1, ULBP3, ULK1, UMPS, UQCC3, UQCC4, URB1, URB2, URGCP, USP10, USP21, USP31, USP38, USP42, USPL1, UTP14C, VCF1, VCPIP1, VDR, VEGFA, VENTX, VIRMA, VLDLR, VOPP1, VPS18, VPS37B, VPS39, VPS9D1, VSIG2, VSIR, WBP1L, WDCP, WDR20, WDR24, WDR53, WDR5B, WDR6, WDR81, WDR89, WIPI2, WNT6, WNT7B, XKR8, XXYLT1, YDJC, YTHDF1, YTHDF2, YTHDF3, YWHAH, ZAR1, ZBED1, ZBED3, ZBED4, ZBED5, ZBTB10, ZBTB12, ZBTB14, ZBTB18, ZBTB2, ZBTB21, ZBTB22, ZBTB24, ZBTB3, ZBTB34, ZBTB35, ZBTB38, ZBTB39, ZBTB4, ZBTB42, ZBTB45, ZBTB47, ZBTB49, ZBTB5, ZBTB6, ZBTB7B, ZBTB9, ZC3H12C, ZC3H4, ZCCHC14, ZCCHC2, ZCCHC3, ZDHHC16, ZDHHC3, ZDHHC5, ZFP1, ZFP36, ZFP41, ZFP62, ZFP64, ZFP69, ZFP82, ZFTRAF1, ZFX, ZFY, ZHX1, ZHX1-C8orf76, ZHX2, ZHX3, ZIC2, ZIC5, ZKSCAN1, ZKSCAN5, ZMYND19, ZMYND8, ZNF101, ZNF114, ZNF12, ZNF121, ZNF124, ZNF134, ZNF136, ZNF138, ZNF14, ZNF140, ZNF142, ZNF148, ZNF16, ZNF160, ZNF17, ZNF174, ZNF175, ZNF180, ZNF182, ZNF184, ZNF189, ZNF197, ZNF202, ZNF213, ZNF217, ZNF22, ZNF239, ZNF253, ZNF263, ZNF266, ZNF268, ZNF274, ZNF276, ZNF28, ZNF280A, ZNF281, ZNF282, ZNF304, ZNF316, ZNF317, ZNF318, ZNF319, ZNF32, ZNF322, ZNF324, ZNF324B, ZNF329, ZNF34, ZNF35, ZNF358, ZNF362, ZNF394, ZNF398, ZNF408, ZNF41, ZNF410, ZNF416, ZNF420, ZNF430, ZNF433, ZNF436, ZNF438, ZNF439, ZNF44, ZNF440, ZNF441, ZNF442, ZNF443, ZNF445, ZNF45, ZNF468, ZNF469, ZNF473, ZNF48, ZNF480, ZNF490, ZNF496, ZNF497, ZNF503, ZNF513, ZNF516, ZNF518B, ZNF521, ZNF524, ZNF525, ZNF526, ZNF530, ZNF543, ZNF551, ZNF557, ZNF559, ZNF561, ZNF564, ZNF567, ZNF57, ZNF574, ZNF576, ZNF579, ZNF581, ZNF584, ZNF586, ZNF592, ZNF593, ZNF606, ZNF611, ZNF614, ZNF615, ZNF616, ZNF618, ZNF623, ZNF627, ZNF628, ZNF629, ZNF639, ZNF646, ZNF649, ZNF658, ZNF668, ZNF669, ZNF670, ZNF671, ZNF672, ZNF675, ZNF687, ZNF689, ZNF691, ZNF695, ZNF7, ZNF700, ZNF707, ZNF721, ZNF74, ZNF746, ZNF747, ZNF761, ZNF764, ZNF768, ZNF775, ZNF777, ZNF778, ZNF784, ZNF786, ZNF787, ZNF79, ZNF791, ZNF792, ZNF799, ZNF800, ZNF816, ZNF823, ZNF83, ZNF839, ZNF841, ZNF845, ZNF850, ZNF865, ZNF888, ZNF93, ZNFX1, ZNHIT2, ZNRD2, ZNRF3, ZRANB1, ZSCAN12, ZSCAN25, ZSCAN29, ZSCAN32, ZSWIM1, ZSWIM3, ZSWIM6, ZXDA, ZXDB, ZXDC
